Source: Rummagene, which extracts columns of genes from supplementary tables. Genes are given as human symbols even where the study used another organism, and not in the table's order.

Genes (35): AIF1, AKR1B10, APOA1, BCL2, CD44, CDKN1B, CHGA, EEF2, EPCAM, F2, FUCA1, GLUL, GOLM1, HNRNPA2B1, HNRNPL, HSPA2, HSPA4, HSPD1, IL6, KRT19, KRT23, LMNB1, MDM2, MMP9, NPM1, PEBP1, PRL, RGN, SPP1, SSX2, TF, TGFB1, VIM, XRCC5, YWHAZ
Column: pone.0232247.s003.docx-0-Antigen
Caption: in these studies, leaving 44 antigens to be used in the Discovery study ELISA (**S3 Table**)  Performance of each of the 44 potential TA-AAbs identified in the literature search when tested on the Discovery cohort.Dashes indicate that no cut-off could be assigned under the given criteria. N and C indicate N-terminal and C-terminal tagged versions of the same antigen respectively.(DOCX)  Click here for additional data file

Genes (16): AIF1, CDKN1B, DDX53, EPCAM, HNRNPA2B1, HNRNPL, HSPA4, HSPD1, MAGEA4, MMP9, NPM1, RALA, SOX2, TF, VIM, YWHAZ
Column: pone.0232247.s004.docx-0-Antigen
Caption: be gender specific and six leads identified from previous work [15] (21 in total, **S4 Table**)  Performance of each of the 21 potential TA-AAbs tested on the Confirmation cohort.Dashes indicate that no cut-off could be assigned under the given criteria.(DOCX)  Click here for additional data file

Paper: PMC7202612
